Gene lists read by software from the paper's tables and supplementary files (Rummagene). Names were converted to human gene symbols, whatever the organism studied; row order is not kept.

Genes (1297): EMC4, SLC34A2, PPARD, ZDHHC20, TUBB4B, RASD1, FAM171A1, HNRNPA2B1, INTS6L, TPST1, EIF6, MARF1, ZNF92, SNRPB, OVOL1, ZNF593, POLE3, HAUS3, MAST2, EXOSC1, PALS1, MED21, MAGEB2, C2orf69, ALG13, SRSF8, AP4M1, EMC6, NR5A2, ZNF286A, RPL13A, KBTBD6, MAPK14, PSME4, RMND1, KLHL17, WDR73, GET4, PAXBP1, TUSC2, CNEP1R1, FDXR, SLC7A6, DCAF8, RETREG3, MFAP3L, PHLDB3, ZNF263, SAP30L, GTF2F1, CTTN, ELOA, API5, GFER, RRP12, C8orf33, CPT1A, PHB1, ARPC5L, RPL31, MRPS18B, ALPG, ZBED5, FRG1, MICOS13, MED1, LRRC37A2, PPIF, DCP2, HOMER3, MSL1, RPS8, EIF5A2, DNTTIP2, GJA1, UBE2C, ZNF8, TMCO1, BNIP2, PMPCA, ELP6, DGAT2, ST8SIA5, UNC80, ERN1, KRABD4, MIEF1, LYAR, RBM14, NARF, VPS52, DPM3, SUB1, ASB7, INO80C, PNMA1, PSME3, PRPH, ARHGEF18, PDCD6, TMBIM6, PRR13, CCSAP, STYX, TM9SF4, ELOVL7, RPL24, BRWD3, MOGS, RAB6A, URB1, GOLT1B, NFRKB, FKBPL, EMG1, SNRPD2, GPRC5B, TYW2, GEMIN7, UBL5, ELOC, LMO2, HOXB2, NUDT2, RAB11A, RPL10A, ZBTB11, CHTOP, EWSR1, ARGLU1, SHQ1, SAMD8, ZBTB3, POLR2E, YIPF3, GTF2A2, TANGO6, FITM2, RBM25, SFTPD, PDK3, TFPT, CGGBP1, EDF1, LARP1B, EGLN2, CDK10, BRAP, ANKRD35, DLX1, HDAC2, HGH1, MRPL28, RTN2, MON1A, ZFYVE1, UTP23, TCEA1, GLUD2, ZNF684, HEATR3, TAF1C, SNX16, STAP2, CINP, SLC7A6OS, RHOB, PSMD8, RAMAC, SCNM1, VMA12, SRSF7, EPHB4, MTMR12, CCDC107, RPGRIP1, VCP, EPB41L4A, ASL, RPS6KB2, CACNB3, ERF, GCNA, ZNF707, OSER1, CES2, BATF3, SBNO1, MTCH1, BZW1, MRPL53, IFT20, OXLD1, LPAR2, MRPL34, GADD45B, CD63, ATG12, ATOX1, ZNF766, ASCC1, RNF115, BEX3, RPP14, RNF34, PTP4A1, KMT5B, MEF2A, RBM34, DHDDS, ANKRD13C, RPL9, BCS1L, TTC4, AKIRIN1, CHRNA10, C18orf21, MRPS18C, IGF2BP1, CACYBP, ZNF254, RPUSD3, RAB43, FIS1, G2E3, RPL4, AP2S1, GPATCH3, GPATCH2L, TFB1M, RPS15, EMC3, COL6A1, PNKD, H2AC6, ARL17B, FOXG1, PRR19, FOXD1, CDC25A, DCAF4, UBXN6, MACF1, TAF7, AK2, KAT2B, DAP3, PPP1R8, UCK1, ZNF26, DYNC1LI1, RDH13, GALM, DCTN5, HSD17B10, TKTL1, UBALD2, ATG5, PLA2G15, CAB39L, GON7, SAP18, TRIM28, TOMM22, MRPS21, ACBD5, NOP9, ULK2, MRPL49, FGFR1, MTERF1, ARL4D, CLDN6, PRPF31, IGHMBP2, FAU, ZNF614, C14orf119, CDKN2C, EFNB3, GLUL, IGFBP7, ARHGAP5, ATP8A2, TAF11, BLVRB, ZNF296, OAZ2, HDHD5, SSX3, RPL32, GASK1A, KLHL18, TIA1, AHCTF1, CSPG5, RFPL3, MRPL57, UGGT1, MYO10, ARID3A, TBL3, ZNF408, SRP54, SLC25A28, H2BC21, DHCR24, PLVAP, TRIM49, CFAP20, PHF20, RAB2A, DDX51, NUP98, AARSD1, PHAX, CD164, LPGAT1, NGRN, COX4I1, USP42, ZNF350, ITCH, RACK1, ZNF669, PSMB6, MAPK1, TSEN34, DIPK2A, HBM, SRR, MYDGF, PRPF8, SEC61A2, ATP6AP2, BAG1, H2BC5, PDE4DIP, RBM4, BORCS6, COPS9, CTCF, MTG2, HNRNPH1, ADAT3, WSB1, SURF6, SRSF2, HIPK3, C4orf46, TMEM101, ZGPAT, SRPX, HNRNPU, NACA, RBM28, RAB24, CHD1, HAT1, FRAT2, HLA-A, BET1L, DDX49, PAK2, CCNL1, OGFOD2, ARFGAP2, RCL1, CENPW, PPA2, DPP7, C21orf91, NAA38, DSE, BTBD6, TMEM92, SF3A2, PTP4A2, STOM, SLC25A16, DYRK2, ZNF667, GTF3C4, KPTN, FBXO36, ARSI, MDP1, RSRC2, PDZD11, PSMB2, TRRAP, EMC9, CITED1, TMEM41B, EXOSC5, TNFSF9, VEZT, ZFAND4, DIS3L2, SOAT2, PANK2, SYAP1, PROCR, STMN3, LAP3, KLK11, ATP5IF1, RPP25L, TRA2A, TBC1D13, BCAP31, RGS10, SPATA33, TMED5, CAVIN1, PNISR, BIRC5, MAJIN, NUDT4, NUDC, TMEM267, SFT2D2, PABIR3, EML2, POLR1C, SULT1A1, MTNAP1, CAMK2N1, ACTR1A, RBM19, MRFAP1, EGLN1, TTI2, ZNF226, TMUB2, TRIM73, RNF11, RSL24D1, MFAP1, TMEFF2, TCIRG1, BUB3, HNRNPD, KLF9, MRPS7, RTF2, RPS2, RPL35, TPRG1L, SMIM7, TOR1AIP1, NPTX2, PLPP5, ZBTB24, NDUFAF5, BUD31, SPSB3, RPL6, MED17, NRTN, IL13RA2, RNMT, UBXN8, PGRMC1, LMBR1L, UBE2B, SRSF9, HMGN4, WHAMM, MLF2, ADAP2, PDZD8, RPL14, MCRIP2, WRAP53, VAMP1, RPN1, SRSF5, ATF1, NOPCHAP1, TK1, CSNK1E, ASCL2, OAZ3, HNRNPL, ASMTL, AP1S2, H1-7, BLVRA, ISG20L2, NOP16, ZNF331, RPL19, LAMTOR5, SRRT, HDAC6, CLP1, CTSV, IRX3, TMED9, POLR2F, TIMM8B, PRKAB2, KPNA1, WDR83, ZNF557, SP8, TMEM70, UTP25, EFHD2, CDAN1, SLC20A1, SAT2, SERPINB6, VCX2, SLC16A6, KLF10, PXMP4, CCNQ, SRP14, FUBP1, BCL10, PGAP3, E4F1, PFKFB3, TMCO6, WRNIP1, GPX1, VTI1A, UBXN2A, ATP6V0E1, ZNF576, ANGEL2, EXOSC2, U2SURP, SENP3, KLHDC8B, SNRNP35, ANKRD50, MRPS34, TM9SF1, TUBA1A, ZNF479, WDR4, DUT, MSRB1, RFC2, H2AC18, MAP1LC3B, CEP164, ICAM3, TNC, TRNAU1AP, ATG9B, SPARC, TIMM10B, CPD, TMEM45A, H2AJ, CTSF, SNRPC, ACTA2, NFATC2IP, SFRP4, NDST2, GAS2L1, SLC7A1, SNRNP27, C6orf120, ATXN3, CHMP2A, GPBP1L1, MAPRE1, SNAPC4, TAC1, DOHH, DDX41, EIF3K, BEX2, VPS54, AK7, RECQL4, ZNF101, ING1, MRPL52, DDX3X, NPM1, DBR1, VCAN, CFD, BAG4, RPL36A, SNAPC5, INPP5F, FUT3, PAFAH1B3, NEU1, ABCF2, SNRPA1, TFB2M, UROD, ZFTRAF1, NUP155, MED31, CDIPT, ZNF605, GLUD1, FAM43A, SENP5, MBD3L2, TRIM51, TGFB1I1, EMC7, DLX2, EIF5, PQBP1, NAT9, MAN2B1, FEM1B, FASTKD4, RPL10L, RFPL1, ZNF852, POLR2G, AIF1L, NSD1, SUPT4H1, FTSJ3, PRPF38A, H1-2, CXCL14, TFCP2, SON, MAT2A, TMED7, C1GALT1, DNAJA2, RPLP2, DYNLL1, MED6, H2BC9, NRBF2, NDUFB10, CWC15, CTAG2, TEDC1, CKAP2, YPEL2, EPS8L1, OXSM, UBR1, NELFB, CBL, N4BP2L2, TFIP11, ACOT11, NSRP1, HLA-C, MAGED1, PRNP, PTRH1, RC3H2, TGIF2, ENO3, MT-ND6, USE1, NDUFB7, TOX4, WDR74, SCAF4, BLZF1, GTF3C6, KARS1, TOMM40, CLC, RPL3, PTCD1, RPL38, MICA, CSNK1A1, TERF2IP, NUDT9, EIF4G1, CDCA5, CNPY4, MED19, TSFM, MANBAL, PSMB4, NKIRAS2, ATG13, ZNF696, GPX4, ETFB, ADGRE1, ZNHIT1, DDIT3, CTDSP2, NAP1L4, PEA15, ANKZF1, KCNMB4, KIAA1143, PLCL2, RMND5B, MFAP3, NUBP2, SIL1, MRPL43, DERL1, PNRC1, CCDC86, VMO1, NMT2, RRM1, ARRDC2, CDK19, CHMP1A, AGGF1, ABT1, BCL11A, GRK4, POLR2K, EIF1AD, INTS11, ALKBH7, HNRNPC, DMAP1, RPL12, PHPT1, SULT1A2, CFLAR, PTMA, SDF4, SAFB2, BBIP1, POLR2L, ATAD2, WFDC3, TIAL1, NRF1, CFAP251, PDLIM5, MYO5A, MFSD11, HLA-F, COX6A1, NXF1, RRP1, RIC8A, LSG1, MRPL55, ZC3H7B, POLR3C, BTLA, EBP, BBLN, GAR1, MRPL54, KIAA1191, RETSAT, KIN, ZNF169, LHFPL4, ZNHIT2, THAP11, EEF1D, ELF2, RNASEH2C, PPP4R3B, PIK3R4, MZT1, CORO1B, TNNI3, XPNPEP3, PARP2, PIGT, NDUFAF7, WDR55, ZNF700, RNGTT, SMOX, MESD, TEFM, BCL2L11, AJUBA, PUS3, VCPKMT, MTCL1, PSMA3, CCNF, STAT2, LMNA, RPS16, ZNF836, PSME2, POTEM, BTBD7, SCAND1, GTPBP3, TIMM29, KLF17, RRAD, NLE1, RAB5IF, ATG9A, COL4A2, TERF2, SEC61A1, LCMT2, CLK4, CBX5, PRAMEF11, MFSD2A, DPM1, ZNF394, JMJD4, RRP1B, TRAPPC6B, BACE1, RPL5, PPHLN1, ZNF791, PRAMEF12, REV3L, ID4, CKS2, ALDOA, RB1CC1, HCCS, DHX34, CCNB1IP1, ATP5ME, ZSWIM7, TRIM43, MSN, TRIM27, ZNF7, MSH6, ZNF273, EEF1AKMT2, RPL35A, MBD1, RFXANK, APTX, PFDN2, TECR, IER3IP1, RNF7, METTL1, MKRN1, GPANK1, ZBED8L, CEP85L, PMM2, CCDC12, YBEY, LARP4, PRAMEF10, CNNM2, DESI2, ZIC1, LSM2, SRA1, TPM2, RAB40B, GABRB3, PCDHB2, NDUFS8, MGAT2, FBXL12, USP7, HOXB6, SPOUT1, EXOSC4, DFFA, WBP4, AP4B1, PIM1, PIGY, MEX3B, CCDC85B, RIPK1, DNAJB12, SAP30BP, FYTTD1, DIS3L, YKT6, RPL11, PNN, ILRUN, USP46, ZNF595, NUCKS1, ATAD3B, ZCCHC10, SARAF, BTK, URB2, FBXO6, TMSB10, LRP4, NSUN5, BOP1, KLHL11, ARF6, CFDP1, ZNF561, AP1G1, TRIM38, ELOF1, CALR, TNFRSF12A, RABIF, EEF1B2, RPRML, TSPYL6, UQCRQ, C19orf53, CT83, CHST7, JMJD6, IMPDH1, ZNF473, MED26, RAB42, RHEBL1, TERF1, NFYA, BROX, CHCHD2, ZIK1, NOP53, ZSCAN32, SAT1, NT5C3B, BCOR, ZNF79, CDV3, RPL18, PRRC2C, ANKRD11, CCNA1, TRIM61, AKAP17A, DAXX, CCPG1, EXOSC10, DNPEP, MOSPD1, TOMM5, TRIM7, IFRD2, AVPI1, PCF11, PENK, ARF3, ARFGAP1, ING2, NF2, BRDT, RPS27, LSM10, MSTO1, CLPP, MTMR14, CDC50A, LONP1, TFDP2, RPL27A, C1orf216, TARBP2, NUCLEOLIN, RRS1, AFMID, TMEM167B, RPS17, RPRD1A, RRP8, MAGEA1, VRTN, HLA-E, GATC, EIF2B2, CSRNP1, HDAC8, PSTK, HSBP1, ALKBH8, NCAPH2, MORC3, GLRX5, DHX37, RYBP, SPRING1, ATP6V1E1, TRMT1, TAF9, PDS5A, PSMD4, HINFP, LSM12, BYSL, LUC7L, FBXO11, NOCT, SMCHD1, RPS10, TCEA3, FBXO46, DNAJC30, COMMD5, RBM39, NIFK, CCS, ZSCAN4, NUP160, RHOQ, UPF3B, ZNF668, HNRNPDL, ALYREF, ZNF207, PGBD2, TMEM209, SELENOI, LUZP1, AASDHPPT, CAMTA1, DUSP12, OAZ1, SRRD, GEMIN6, ESYT1, TFAP2C, HNRNPK, FAM9A, PDCD11, HSPA5, RASSF1, SLC25A36, ANAPC1, KMT5A, SLC47A1, IL6R, NDN, CNKSR3, NUDT16L1, TATDN1, COA7, MMP9, MANEAL, GPATCH2, TSLIG2, TSEN54, RBM8A, HELLS, EIF3A, DIMT1, BTN1A1, IMP3, AAMP, SUN1, DNAJB11, KHDC1, MEA1, ANXA5, MAX, IRX5, PDCD2L, PFDN5, NOC4L, FUS, FBXO5, CLPB, MYO5C, DKC1, TMEM80, PDE6D, TRIM48, MCAM, PSMC5, CTNNBL1, DDX27, PPAN, CYTH3, ZNF217, IRGQ, SMG5, ATG3, ABHD17A, DPP4, PMAIP1, EIF3B, ZFP91, KPNA6, ISL2, ST3GAL2, UBXN1, CORO1A, LGALS4, PRAME, TMEM158, TPM3, DDX52, ZNF581, GLS, ATF4, COMT, PURB, CNKSR1, ZFYVE19, WDR20, METTL6, CHI3L2, STK17B, UXT, TIPIN, RNF5, CD2BP2, MAD2L1BP, LUC7L2, AKAP8, TEAD4, RBM5, GPATCH11, R3HCC1L, BSG, PTPMT1, CMPK1, NAP1L5, CCDC174, POP7, GADD45GIP1, MPLKIP, GNL2, COX8A, IFRD1, GOSR1, CUL2, RPS19, DRG1, SELENOW, RPP25, RGL2, CHORDC1, PNMA2, PUF60, CRIPT, GGPS1, EIF3J, AKAP14, SNRNP48, GPN3, POLR2I, LUC7L3, ECHDC1, U2AF1, HEXIM1, SURF2, MRPL41, VWCE, RPS9, RAD52, GADD45A, STOML2, SAFB, CHCHD7, RPL8, POLG, PRKRIP1, DMAC2L, CREM, ZFAND5, HMOX2, AARS2, PTPRJ, PPP4R3A, BICDL1, ZNF20, ALCAM, RPS15A, CYB561, KIAA2013, POLR2B, MRTO4, COX5B, RBBP6, NKIRAS1, MOAP1, HLA-DPA1, SIX2, SESN3, TIMP1, SYS1, EFNA4, SELENOS, MMACHC, WDR36, SNX8, SIRT1, SUPT7L, ZNF141, MYG1, RBM10, RPL23, POLR3H, ZNF302, ATP5MJ, INSR, POLH, MRPL35, ZFP36L1, TMEM126A, ETNK1, SLC52A1, RAB5A, FKBP2, CALU, ARMC7, ZNF174, CDC42, PRKAA1, TMEM186, NINJ2, BCL2L13, MSRB3, ARIH2, PITPNA, PTGER3, S100A2, PRMT2IP, RPL13, BPNT2, UBE2L3, AFG2B, ZNF616, BOLA2, ZSCAN5A, REXO4, WWTR1, COPS6, EN1, OGA, LTAP1, COX14, SLC25A3, TRMT10C, LRP10, YY1, H2AC17, ARRB1, KRAS, RFPL2, ELL2, MED4, MAST3, CDC34, CCDC47, RIT1, TGOLN2, TBC1D20, ADPRS, DHODH, BEX5, HS3ST6, YTHDF2, RBBP9, CLEC11A, MRPS24, ENAH, ZSCAN9, GRWD1, SETMAR, ZNHIT6, PCGF3, GDPD1, OPTN, DIS3, USP12, DNAJB14, C1orf162, COX16, RSRP1, EIF4B, WDR46, SUPT5H, SPSB2, CDC37, SLC68A1, MLNR, RAD51C, PPP1R14B, IRX2, RFC3, HES2, GNL3L
Column: 1477-7827-8-41-S4.XLS-Sheet1-Unnamed_13

Genes (672): RNF125, CYCS, COA6, SRSF2, SSU72, PSAT1, C9orf85, NDUFV2, AFTPH, TRPM6, MRPL58, PERP, MTHFD2, SACK1D, TRAPPC5, SOX4, TPST2, SARNP, PURB, RPF2, CPSF6, ZNF114, LASP1, FUT4, HNRNPA2B1, TEX11, SMIM7, LDHA, FAM151A, MRPS12, RPP40, SLC35E4, ETF1, MRPL57, ZMYM1, MAGEA3, TKT, GTPBP8, PDHB, RPL4, FGFR3, TIMM10, AURKAIP1, CRIPT, RAD51, G3BP2, CMSS1, AP4E1, TAF13, DDX21, MRPL52, DERL2, IER5, TP53RK, HMOX1, MACROH2A1, COX7B2, NDUFS6, ATP1B3, PPID, TMED5, FBXO31, SOX2, PPP2R5A, ROMO1, TIA1, TIMM17A, SRM, H2AZ2, GTF2A1, ZBTB24, RBM7, EFS, SLCO4C1, CENPF, SOAT1, GTF2IRD2, SAR1A, NIP7, UQCR11, SNU13, PRP4K, PUM1, ZNF174, LIN28A, FAM76B, TTC19, NHP2, BIK, DDX3Y, TTC27, PLS3, ABRACL, PILRB, RNASEH1, CIAO1, C1D, TRAPPC3, EED, C1orf52, ERGIC2, LSM1, TMEM167A, UBE2K, L1TD1, GRSF1, WSB1, PBDC1, RNF6, SMIM12, PWWP2A, LDHB, MRPL41, IFI30, GATA6, TGFBR3, JKAMP, SEMA4C, COX11, CCDC34, EIF2S2, BCAT1, GAS2L1, RRP7A, RPL7L1, SPIN4, LCOR, MAVS, JPT1, CEBPZ, PIGG, CLDN7, MRPL17, TPBG, PDE12, HACD3, ECI1, ENO2, NELFE, CBL, SRSF3, NOL7, CYTH3, HUS1, SNX5, YPEL2, NDUFA1, TMTC3, FBXO22, NDUFC2, DIS3, SSBP1, PGAM1, LRPPRC, TET1, STK17A, CA2, BMI1, EIF1AY, GTF2E2, CREM, STYX, NDUFA3, SCO1, TUBB, NIPBL, GIP, TRIAP1, TEAD4, GUSB, BEX4, MRM3, SRA1, EPPK1, RNF7, KTI12, ACP1, WDR77, ENSA, DPPA2, MRPS15, UTP25, TSR3, KCTD6, PSPC1, KDM5B, EWSR1, MYCN, CENATAC, RAB3IP, PIN4, WDR45, PSMA1, CHCHD4, MRPL1, EIF3G, MAGEA12, ZNF639, EIF3J, BZW2, PHF23, SULT1A1, LAMA1, EXOSC2, SDHD, PFAS, GLA, ZRANB2, HEATR3, GTF3A, C1orf122, CXADR, VDAC2, SLC37A3, MRPS30, BTAF1, NTMT1, EIF3B, POLR2L, SLIRP, RFK, RBCK1, MRPS23, LRRC57, PTAR1, FUNDC2, PHLDA2, NFX1, ISG20L2, ANXA2, RPL13, FAM162B, LZIC, SSX1, ATG2A, ARLN, MTERF4, DMAC1, ALG5, TIMM50, GABARAPL1, FGF13, BAG3, SUZ12, MED28, NOP56, ATP11B, RRP36, PARD6B, FOXN2, XIAP, ANXA3, MALSU1, LYRM4, LSM5, SUSD2, SGCB, TAF11, ELMOD2, KLF4, RBAK, AGL, DNAJC15, RREB1, NDUFAF8, GTPBP4, SRD5A3, AAMDC, PRSS23, MKI67, ST6GAL1, TGIF1, DDX39A, RBM47, RAB11FIP1, MESD, ESRP2, ABCF1, TKTL1, NMU, LYPLA1, TCF7L2, SGPP1, CCT7, PDS5A, KPNA4, TRAPPC4, NDUFB11, HNRNPM, ADM, TSR1, TOE1, MRPL46, SLC16A1, PRELID1, INPP5F, ANKRD28, RFC5, ARRB1, ZNF286A, SYNCRIP, KRAS, QNG1, NOP16, AQP3, GPATCH4, OVOL2, SPCS3, FBL, IPO7, FASTKD5, TSLIG1, CCNC, HAVCR1, TUFM, RPL22, ATP5MK, ENO1, MRPL48, BTG3, TMEM208, RBMX, RWDD1, ELL3, BRMS1L, GRB2, NQO2, LSG1, RGCC, NRDC, CDK4, UQCRH, RPS21, MMADHC, SFN, TMEM170A, NOL9, HAUS6, BAMBI, SCD, PUS1, RPL34, HEBP2, IGF2BP1, KLHL21, TPRKB, E2F6, CHST2, UBA2, UBAP2, FKBP11, STUB1, ZNF703, MRPL51, LSM4, RTP3, C8orf33, TXNL4A, TOR1B, NSMAF, GLUL, HNRNPAB, XRCC5, MRPL14, TIMM8B, EIF4E2, SFPQ, EZH2, CBLN1, HDDC2, TMA7, TMEM126B, DPH3, RPL17, SLC25A43, PDCD11, FOXH1, NDUFA2, STMP1, GOLGB1, PSAP, TUBB6, HNF4A, FAABTP, NCK1, SLC37A4, HK1, MRPL16, CCT6A, DSP, ZC3H4, GATA3, NRBF2, ARF4, BPNT2, WDR3, ORMDL2, ZFP36L2, PNO1, CHORDC1, SLC4A1AP, PLIN2, MRPL33, MRPL9, SKA2, YY1, EIF3I, SUPT4H1, H2AZ1, PSMB1, TFRC, TMPO, METTL16, DENR, EIF5, NKAP, ELOB, COX5A, LUZP1, SNF8, MRPL21, MCL1, RPAIN, CERS5, RBP7, FKBP3, AJUBA, MRPL15, POP5, AIMP1, RPL36AL, MYC, S100A16, TIMM13, GDE1, PTP4A1, DHX9, UPP1, PRMT3, PPP2CB, TRIR, COX17, C2orf69, FDPS, LUC7L, ATF3, SCHIP1, GUF1, IREB2, HDAC8, NCBP2, NMT1, FAM32A, COX7B, ZNF280A, ATG101, MED31, STAM, C1QBP, PPHLN1, FZD5, NSA2, RBMS1, DHX15, STMN1, NR2F6, SF3B5, TFDP2, UQCR10, CD24, ZNF791, YARS1, RAP1GDS1, DNMT3L, DCPH1, TSPAN13, SLC4A11, DPPA4, POLRMT, F11R, MRPL47, TSPAN6, COQ4, SNX6, SLC2A3, EBNA1BP2, MRPS18A, PRDX1, BTBD1, BAK1, MRPS28, LARP6, LLPH, MARCKS, ZNF106, CDC23, IDH3B, KRT18, THOC5, EIF4A3, PTGES, BCCIP, S100A13, RPS19BP1, GEMIN4, DYNLL2, POMP, EIF1AX, IP6K2, PNN, NANOG, IMP4, TLE1, TUBD1, SPTSSA, NOSIP, ATG3, DPH6, CACYBP, VMA21, RMND1, TMEM41B, KLF3, ARPC3, YME1L1, MRPL4, OAZ1, IRGQ, SLC16A6, LIN28B, MRPL12, TIMM8A, NONO, NOP58, SERTAD1, YRDC, PROM1, CREG1, HAUS2, REEP5, TRIB1, RYBP, MRPL27, HNRNPH1, UTP18, BLOC1S6, NRBP2, VPS54, MBD3, PLPP1, FAM162A, AIF1L, GDPD1, CENPN, HPDL, FMR1NB, TMEM68, PAFAH1B1, UBE4A, BOLA3, ATP5F1E, EMC4, ANKRD9, CNIH4, FRMD8, FKBP1B, UTP3, AIRIM, SNRNP25, SNUPN, ELP5, TUBB2A, TRA2B, ZNF326, S100A11, SLC17A5, ING2, MRPS11, MAGEA4, EIF1AD, MKKS, PPP1R3B, CEBPG, POLR3C, STAG2, FGFR1OP2, SAC3D1, COA5, SLC6A8, POU5F1B, EIF3D, UFD1, FUNDC1, MICB, TRAF4, UQCC3, RAB9A, ANP32E, ZFP42, NOLC1, SLC35F2, ZNF622, GMPS, PRORP, SLC25A36, UBP1, IER3, SETD2, RAF1, TXN, PIK3CB, DLC1, TAF9, AKAP12, CRIP1, F2RL1, S100A10, CFAP97, SLMAP, DHRS13, WDR4, NANS, TDG, C19orf12, NOL11, ISCA1, BASP1, PSMC6, CDK5RAP2, ELP2, GDF11, TET2, MATR3, NUDT1, ALPG, EIF4A1, SPTLC2, TFAP2C, SLC60A2, TOMM20, ARL8B, MLEC, ARHGAP5, NDUFA9, TCEAL9, LRPAP1, SERBP1, SPTY2D1, CCDC51, HDAC1, TAF1D, RELL1, APLP2, POLR3K, ARPC5L, CSTF3, SGK1, DAB2, RBIS, MRPS17, PGP, APOC1, PSMD12, KRT10, UBXN7, DBR1, PRDX4, MPZL1, UTP15, ALAD, MRPL42, DSG2
Column: 1477-7827-8-41-S4.XLS-Sheet1-Unnamed_16

Paper: PMC2876170 (part 2 of 2)
